Source: Rummagene, which extracts columns of genes from supplementary tables. Genes are given as human symbols even where the study used another organism, and not in the table's order.

Genes (40): AKT1, AKT2, AKT3, AMY1A, AMY1B, AMY1C, AMY2A, AMY2B, ATP1A1, ATP1A2, ATP1A3, ATP1A4, ATP1B1, ATP1B2, ATP1B3, ATP1B4, CACNA1D, FXYD2, G6PC1, G6PC2, G6PC3, HK1, HK2, HK3, HKDC1, LCT, MGAM, MGAM2, PIK3CA, PIK3CB, PIK3CD, PIK3R1, PIK3R2, PIK3R3, PRKCB, SI, SLC2A2, SLC2A5, SLC37A4, SLC5A1
Column: 42003_2021_2067_MOESM5_ESM.xlsx-Sheet1-Supplementary_Data_3_The_genes_involed_in_digestive_system_pathways
Caption: The genes annotated in three KEGG digestive system pathways, including CDA (map0497**3**)  Supplementary Data 3

Genes (47): ACE2, ATP1B3, ATP1B4, CELA2A, CELA2B, CELA3A, CELA3B, CPA1, CPA2, CPA3, CPB1, CPB2, CTRB1, CTRL, DPP4, KCNE3, KCNJ13, KCNK5, KCNN4, KCNQ1, MEP1A, MEP1B, MME, PGA3, PGA4, PGA5, PRCP, PRSS1, PRSS2, PRSS3, SLC15A1, SLC16A10, SLC1A1, SLC1A5, SLC36A1, SLC38A2, SLC3A1, SLC3A2, SLC6A19, SLC7A7, SLC7A8, SLC7A9, SLC8A1, SLC8A2, SLC8A3, SLC9A3, XPNPEP2
Column: 42003_2021_2067_MOESM5_ESM.xlsx-Sheet1-Unnamed_4
Caption: The genes annotated in three KEGG digestive system pathways, including CDA (map0497**3**)  Supplementary Data 3

Genes (41): ABCA1, ABCG5, ABCG8, ACAT2, AGPAT1, AGPAT2, APOA1, APOA4, APOB, CD36, CEL, CLPS, DGAT1, DGAT2, FABP1, FABP2, GOT2, LIPF, MOGAT2, MOGAT3, MTTP, NPC1L1, PLA2G10, PLA2G12A, PLA2G12B, PLA2G1B, PLA2G2A, PLA2G2C, PLA2G2D, PLA2G2E, PLA2G2F, PLA2G3, PLA2G5, PLPP1, PLPP2, PLPP3, PNLIP, PNLIPRP1, PNLIPRP2, SCARB1, SLC27A4
Column: 42003_2021_2067_MOESM5_ESM.xlsx-Sheet1-Unnamed_5
Caption: The genes annotated in three KEGG digestive system pathways, including CDA (map0497**3**)  Supplementary Data 3

Genes (12): ABCA1, AGPAT1, ATP1B4, CACNA1D, CD36, CELA3B, FABP1, GOT2, NPC1L1, PIK3CB, SCARB1, SLC5A1
Column: 42003_2021_2067_MOESM4_ESM.xlsx-Sheet1-Supplementary_Data_2_The_genes_under_relatively_relaxed_selection_k_1_and_relatively_intensified_selection_k_1_in_ancestral_bird
Caption: the genes related to PDA and FDA, indicating substantial selection differences between them (Fig. **2**)  Supplementary Data 2

Paper: PMC8119460
